Gene lists read by software from the paper's tables and supplementary files (Rummagene). Names were converted to human gene symbols, whatever the organism studied; row order is not kept.

Genes (5): BMAL1, EWSR1, MYC, CLOCK, NUPR1
Column: molecules-26-02118.nxml--Target
Caption: was used to screen a chemical library of 10,000 low-molecular-weight compounds; seven compounds—including 1 (**Table 1**)  Examples of low-molecular-weight inhibitors of intrinsically disordered proteins (IDPs)c-Mycp27EWS-FLI1NUPR1HIF-2αCLOCKBMAL1

Paper: PMC8067799
